Paper: PMC12136525
Source: Rummagene, which extracts columns of genes from supplementary tables. Genes are given as human symbols even where the study used another organism, and not in the table's order.

Column: pat-2025-0092-0003-543330.nxml-Table_1-Gene
Genes (7): KLHL7 ADNP ACTA1 HNF1A PNKP RAPSN TP53
